Gene lists read by software from the paper's tables and supplementary files (Rummagene). Names were converted to human gene symbols, whatever the organism studied; row order is not kept.

Genes (9): EGF, EGFR, FLT1, HIF1A, MMP2, PDGFD, SDC1, TIMP2, TNF
Column: v1.xml-Table_3-Marker

Genes (11): EGF, EGFR, HIF1A, IGF1, KDR, MMP2, NFKB1, SDC1, TIMP2, TNF, VEGFA
Column: 12905_2026_4824_MOESM1_ESM.xlsx-Table_S1_Antibodies-Target_reported

Paper: PMC13791884
